Paper: PMC8252845 (part 1 of 57)
Gene lists read by software from the paper's tables and supplementary files (Rummagene). Names were converted to human gene symbols, whatever the organism studied; row order is not kept.

Column: mmc5.xlsx-TotalGO-genes
Caption: Multimedia component 5
Genes (437): ARL6IP5, ATXN1, IRAK1, KDM4B, SOD1, FBXW7, RGS2, SIRT1, MALT1, IL18, TLR2, KDR, KLF4, HMGB2, DLL4, DUSP1, SNAP25, FOXA1, NOX4, PTPRO, SDC4, PIAS1, DLL1, DNMT3B, PIK3R2, APP, RIN2, THBS1, TRIP13, DNMT3A, GNG13, BTG1, XIAP, NNAT, SIRT6, CHUK, PRKCE, PHLPP1, MAPK3, ERBB2, EIF2S1, IFNG, XBP1, PIK3CB, MYCN, BIK, CD93, IGF1, CDH2, ERCC1, VCL, RORA, BIRC7, HOXC13, MAPK13, PPARGC1A, PDGFRA, LTF, FGFR3, FEN1, EEF2K, BASP1, SYT1, KAT2B, STAT3, TFPI2, SOCS1, FOXP3, ATM, KCNH1, JAG1, ARID1A, CHGA, RET, CDH1, MEIS1, KRAS, BCL2L2, NFKB1, HNRNPU, CYP7A1, AKT3, NODAL, RAB5A, PKD1, KEAP1, SLIT3, PGR, CXCL8, TTF1, IGFBP2, SPARC, HECW2, SP1, NCOR1, COL5A3, PDGFRB, GRN, CCNT1, RCOR1, EGF, PDCD4, DEFB1, EZH2, RAPGEF2, ATG4D, SRGAP1, GATA6, STX1A, LAMC1, CLDN18, PHC2, SRF, TREM2, ARPC5, TIMP3, CD22, CD226, TRIB3, CBL, GRB2, IRF1, SMAD7, PLXNC1, RB1, HTR2C, GABARAPL1, HES1, VPS4B, WNT7A, TWIST1, MECOM, IL17RB, ADCY9, MYH9, TNFSF10, ZAP70, CTCF, ARID3A, HMGA1, TBXT, EEF1A2, EGLN3, WNT4, EP300, HOXA10, GJA1, TLR3, CTNNB1, TNIP2, CAV1, IGF1R, IL33R, AHR, TIMP1, TGFBR2, AGO2, SMO, PLK1, ATP5F1B, DOCK7, HMGCR, TIMP2, EPAS1, CCNE1, CEACAM6, SIRT2, PXDN, IL1B, MET, PRKD1, CKB, CCR1, HMOX1, KDM6B, MDM2, TGFB3, RRAS, SLC2A3, CORO1A, CEP41, CBX7, POU4F2, FOSL1, CERS2, SEC24D, DIMT1, TCF3, LGALS1, NFKBIA, PDGFB, PARD6A, DOCK5, IGF2BP3, GATA3, CASP3, SMAD4, TGFB1, SMARCC1, RHOB, TSHZ3, LEF1, FGF7, PGRMC1, GLI1, S100B, PLOD3, NKD1, HOXC8, SLC5A5, BCL2, USP28, CLDN1, SCARB1, SRSF1, HOXA7, MAD2L1, UBE2N, ABCG2, NOD2, DOCK1, SERPINE1, RB1CC1, SPRED1, PKD2, DOCK3, EED, CEBPB, ATF6, SFRP1, HAS2, KIDINS220, CAB39, LIF, TAB1, ARF4, SNAI1, BCL2L1, USP18, COL1A1, PITX1, TNFSF13, P2RX5, TET1, NLRC5, TP53, MAPK1, IL4, PALS1, ACVR1C, GCM1, MAPK14, E2F1, MEF2C, ANK3, ROCK1, IGFBP5, ACKR3, TGFB2, CCL22, CDKN1B, IL12A, WNT1, NCAN, PLAT, CCL2, PRKAB1, EYA1, USF2, TERT, KRT5, CFTR, YY1, PPP1R13B, SLC6A4, INPP4A, ID2, TRIB2, PAX8, SELE, BCL10, ACVR1, NANOG, E2F3, BID, TXN2, TNFRSF10B, PIK3CA, PLAG1, AXIN2, TP63, BMP6, MAP3K5, TGFBR3, ELF5, SLCO1B1, KLHL20, MCM2, GPRC5A, RBL2, CXCL5, NBN, HOXA5, LRP1, SPI1, RAP1B, HDAC4, RAB10, LOX, ERBB3, TBX21, KIF23, ADAM10, KDM5B, ANXA2, WNT3A, BCL3, TRAF2, CXCL10, PTCH1, MCAM, EGR2, LRP6, STUB1, EGFR, PTPN2, SMAD3, AXL, PPIF, SOX9, MMP11, CDK1, KCNN4, ARHGDIB, MMP7, CCND1, SPAG9, NPC1, FADD, JUND, NTRK2, SULT2A1, MMP15, SDCBP, IL10RA, DAPK2, NR3C1, PIEZO1, MSH6, MAPK7, BCL9, MYH2, IL12RB2, STAT5B, BAX, KIT, DLC1, CCR6, RPS6KB1, PPARG, MFN2, MAZ, SOX4, ARHGEF2, NOTCH1, CDC34, RDH10, MTA2, TSG101, HMGXB4, KLF2, ITGA3, TNS1, ARL2, NAMPT, ABL1, CAPNS1, MTSS1, MIF, CCNA1, SRC, GAPDH, FGF2, HNRNPD, MTOR, MMP2, ITGA5, APOE, WNT10A, TBPL1, CCNB1, GMNN, PRDX1, APOB, PRKCB, USP13, TNFAIP1, OLFM4, VPS18, MBD2, REST, SMAD2, RHEB, ARPC3, APC, TUSC2, CCL1, JADE1, PRKCZ, MLH1, GPD1, CLU, RAF1, APOC3, PON1, RAP2A, ICAM1, CPEB4, MMP16, RUNX2, POU5F1, PSMA3, PSMD10, MNT, SFRP2, SALL4, ABCB11, DVL2, IQGAP1, MAP3K10, PAK1, TRIM11, GSR, NMI, MSH2, COL3A1, TICAM1

Column: mmc5.xlsx-TotalGO-Unnamed_7
Caption: Multimedia component 5
Genes (696): CDH5, FZD7, NCOR1, MFN2, PTEN, DOCK5, TRAF2, MMP3, CLOCK, EGLN1, MSC, WNT3A, USF2, HIPK1, VAC14, LTF, PTPRO, HOXB5, GAPDH, CCNT1, SND1, CDH1, NNAT, BMP7, ABCG2, CDC34, ITGB8, BTG1, GRSF1, SOX6, SEC24D, MAZ, ATXN1, ERBB4, SLC6A4, TP63, COL3A1, TCF7L1, SMAD2, GPRC5A, CASP3, DDAH1, FAS, CYP7B1, ELAVL1, PAK2, BIK, PSIP1, RUNX1, TLR4, CEBPB, TAB2, PRKDC, NCOA3, HSPA1B, SDCBP, PSMA3, VPS18, PDGFRA, BIRC7, MAP3K10, WNT10A, RAB15, TGFB1, AGO2, IGFBP5, BMP6, JADE1, NTF3, CDKN2A, PTK2, FOXO1, BCL2L10, RIN2, PROP1, SPARC, ITGB3, NDST1, HAS2, CERS2, FBXW7, EIF2S1, MYB, SLC7A5, IKBKB, SMAD7, PSME3, SFRP2, MCM2, SP1, EDN1, EHD2, DUSP2, YWHAG, LAMP1, SPAG9, BCL3, AMFR, ADAMTS9, PPP2R1B, ATG4C, GRIA2, IRF1, CD82, SALL4, SKP2, MLH1, ARL2, KDR, TGFB2, STAT5A, TRIB2, LRIG1, FGFR1, COMMD1, RB1, SUZ12, ARID1A, TP53INP1, PCBP1, IL12A, KDM4B, CBL, SIVA1, TRIM11, PADI2, PAX8, PTGS2, SOX9, MET, SLC2A3, MAPK3, TRADD, ICAM1, BCL10, ANGPTL4, MNT, CRIM1, MAP4K3, CORO1A, CACNB3, ITGA3, SNCA, FOXP3, STC2, PGR, CCNA2, IRF5, PIK3CG, CCL22, ENG, UBE2N, RECK, NCAPG, ERBB2, FGF2, JUN, RAP1B, HOXD8, ANXA2, HMGB1, VMP1, MAPK14, DUSP1, MYLIP, CD44, TBX21, QKI, TYMS, TNFSF10, PPARGC1A, TNF, ITGA11, FRZB, PIAS3, MEF2D, CEACAM6, TNFAIP1, MAP2K1, ITPR1, UBE2C, FSCN1, AXL, AURKB, RCOR1, PGRMC1, PLAT, EIF2S3, IL18, IGFBP2, CDK6, PLXNC1, CHUK, ITGA9, PIK3CB, ID2, STAT5B, PRKCH, IL6R, TDG, RTN4, TIMP1, IFNAR1, UCP2, PXDN, TIAM1, KLB, LOXL4, CSF1, TRIP13, POU5F1, CCL2, LEF1, PTPN14, COL5A1, PRKCZ, KDM6B, HMGB2, EGFR, CSF1R, JUNB, FOXO4, TSHZ3, TNS1, TGIF1, SUFU, FLOT1, CCR1, MAPK13, ESR1, GDNF, DEFB4A, SYK, PIK3C2A, CXCR2, LRP6, OXTR, PRKCE, HPGD, EEF1A2, SMAD4, CDKN2C, ABCA1, FASN, CXCL8, HBP1, SHC1, ATF4, TGFBR3, PTPN1, TBPL1, SAMHD1, JAG1, SLC5A5, SNAI1, ADAM10, CYP19A1, PRKCB, TNFSF12, CD40, METTL3, NTRK3, TWIST1, BIRC5, PPIF, SLCO1B1, MMP15, STUB1, GSK3B, HUWE1, DNMT3B, CEP41, PPP1R13B, CYP7A1, RHOB, BID, TLR3, TIMP3, SRC, LGALS9, HIF1A, FSTL1, TJP1, TNFRSF10B, PLAG1, NFATC3, RHOC, S100A9, PICALM, ABL1, FOS, PIK3R3, HOXC8, VCAN, XBP1, PDCD4, THBS1, FADD, GPD1L, STAT6, ERCC1, TRAF4, ULK1, HES1, MBD2, RAB1B, PPARG, MEF2C, HMOX1, CRKL, NOTCH3, DOCK3, MYLK, SPRED1, IGF1, CLDN18, JAK1, MDM2, CDH2, UBE2I, TP53, CREB1, ZAP70, EGLN3, IL11, GATA6, WNT7A, SLC6A3, LAMTOR5, APOC3, ACVR1, CXCL10, PIK3CD, RGS2, TSG101, MYH9, CACNA1C, PALD1, SRSF1, IL33R, TAB1, SPHK1, PARD6A, HOXA1, CHRM1, SCARB1, KAT2B, PKD1, HSPG2, CLDN1, CDKN2B, EP300, BMP2, ARHGDIB, CAMK2D, LAMC1, CCNB1, CCNA1, NTN4, SET, KLF4, MTOR, PRKD1, ACVR1C, NR3C1, GABARAPL1, INPP5J, MEOX2, MAPK1, MMP11, FOXC1, ACSL4, SMAD1, GLI1, HMGXB4, RET, RBL2, AIP, GJA1, FGFR3, HNRNPA1, TGFB3, TIMP2, DLC1, E2F3, PHC2, TBK1, EED, PRMT5, CHGA, HK2, BMP1, BRCA2, DKK2, HNRNPK, LRP1, SPP1, GRN, KIDINS220, CDC25A, TRIB3, BCL2, PLK1, DLL4, PHLPP1, IRS2, WNT1, ACKR3, RAB5A, RORA, HOXA5, ACLY, PRDX1, REST, RB1CC1, MYL9, DOCK7, PRKAA1, CCL1, IGF2BP3, TNFSF13B, S100B, PKD2, SFRP1, POU4F2, ANK3, TBXT, SRF, HSPA4, HOXB7, ATM, LOX, TGFBR2, PRKAB1, SOCS3, STX1A, FZD5, KRAS, P4HB, DNMT3A, CXCL12, RDH10, AHR, PURA, MSH2, IL17RB, CA2, TLR2, HDAC6, MAP3K8, RASA1, TFPI2, FOXA1, FOXF2, ACTB, IL13, SNAP25, MTA2, AKT3, WT1, CCND2, CDC42, KIT, RAB10, NR1I2, PDGFRB, PIKFYVE, ITGA5, DVL2, MTHFR, SLC1A1, GCM1, PDE4B, SULT2A1, APOE, RICTOR, NFIB, COL4A2, IQGAP1, CCR6, BMF, ARL6IP5, SIRT1, SMAD3, SETDB1, COL1A1, PDGFA, NFKB1, NAMPT, ITGB1, HTR2C, RORC, YY1, CDK4, CTNNB1, PROX1, LGALS1, CLU, COL5A3, SMARCC1, JUND, VPS4B, NOD2, RPS6KB1, KLHL20, HOXB8, BMPR1A, KRT5, PDGFB, ERCC8, BCL2L1, JCHAIN, NBN, MIF, IL4, RAPGEF2, S1PR1, CASP8, RPTOR, HOXC13, CAB39, NTRK2, TFAP2A, IL12RB2, DIMT1, CD93, OLFM4, RRAS, HDAC4, ADAR, APOB, MEIS1, RBP2, INPP4A, SIRT6, MZF1, SMURF1, SERPINE1, CASP7, SIRT2, TERT, CBX7, ALK, NCAN, SPI1, BTG2, ARID2, FMR1, IRAK1, NKD1, KCNH2, ATF3, NODAL, ARF4, CCND1, SPRY2, CDK2, IGF2BP1, P2RX5, USP28, IL1B, KLF2, LAMC2, SYT1, TUSC2, MAP2K3, NPC1, RASGRP1, CCL20, PAK1, TREM2, CAV1, PSMD10, ADCY9, PIAS1, TERF1, MECOM, CDKN1B, SMO, VCL, PLOD3, CD226, ABCB11, NOTCH2, RFX6, DAB2, HDAC1, KIF1B, PRKCD, ADCY6, HDAC8, RHEB, PTPN2, MSH3, EEF2K, NOX4, SDC4, MGMT, MMP2, USP18, CAMK2G, HNRNPU, SOCS1, FGB, CD22, E2F1, NF1, CD274, ARPC3, IGF1R, FGF7, LIF, SOD1, GNG13, HELLS, LEFTY1, PON1, EGR2, AXIN2, VHL, RELA, MYH2, DPYSL2, WNT4, HOXA7, PIEZO1, PODXL, G6PC1, EGF, AGO1, NFKBIA, MSMO1, CPEB4, PALS1, NLRC5, ARID4B, ATP4A, PTCH1, MRE11, FASLG, RAP2A, COPS5, RARB, TXN2, GMNN, SPRY3, IRF7, FGF8, RAF1, TCF3, VDAC1, CBX4, MAD2L1, CPT1A, CTHRC1, RAC1, GSR, NANOG, TICAM1, MMP14, IFNG, LHCGR, BCL9, FEN1, MSH6, RPS6KA4, EPAS1, MEF2A, SOX4, MMP24, PIK3R2, FGFRL1, FCGR2B, STOML2, MTA1, STAT3, PTPN11, NOS3, BAX, NOTCH1, MITF, LIN28B, APP, PIK3CA, HIF1AN, KIF23, CCNE1, IRS1, CDK16, APC, ESR2, SIX2, PLXNB1, PCNA, NMI, KEAP1

Column: mmc5.xlsx-TotalGO-Unnamed_8
Caption: Multimedia component 5
Genes (864): DICER1, PIK3R3, UBA7, NF1, SPHK1, IL12A, KLF15, USF2, IRAK1, COL5A2, CD24, IL12RB2, TIMP3, ABCG2, MMP15, MEOX2, PCNA, ATG4D, MMP16, CHD4, HMGCR, XPA, HNRNPU, FGG, CRIM1, POU4F2, GAPDH, SPAG9, TLR7, SAMHD1, AURKB, TP53INP1, PPIB, TRAF3, INPP5D, SMAD7, KDM6B, PTPN11, PLXNB1, SPARC, IL4, SYK, MIF, OLFM4, PTCH1, PAM, PTPN2, DDIT4, NFKB1, CAV1, TET3, PALS1, NFATC3, MAP3K7, PLOD3, TAB1, NID1, BASP1, CLU, PSAP, KLF13, CXCL8, ARID4B, GFRA3, IGF1, LAMC2, POLR1H, MET, SMAD4, ENG, BCL2L11, CTCF, BCL2L1, NR4A3, IRF4, FZD3, SFRP4, ACSL4, HUWE1, HDAC4, BCL9, E2F2, ARPC5, POSTN, EDN1, AIP, YY1, IL10, ATM, TOPORS, ZEB1, PCK1, FOXG1, ICOSLG, CHUK, JADE1, PXDN, GSTP1, DKK1, STAT5B, PALD1, AGO4, PPM1A, PMEPA1, CACNA1C, AXIN2, ADCY9, COL4A2, MMP24, SLC11A2, FRZB, P4HB, APC, SPRY2, ARID2, SKP2, FGA, BCL11A, PER1, TGFB3, IRS2, PRKAB1, SIX2, EPAS1, BIRC7, RAPGEF2, NCOR2, TNFSF11, RHEB, NOTCH2, GDNF, TFPI, MAPK1, RARB, TFRC, KIF23, CBX4, SOCS3, STAT1, RDH10, ARHGDIB, TNFAIP1, THBS1, STUB1, GSK3B, FBN1, KCNH1, UBR5, CSF1, ETS2, SULT2A1, THRB, FOXO1, FOXA1, ACTB, INHBB, SPRY1, S100A8, TP53, NASP, MEF2D, PARD6A, RDX, ITGA5, IDH1, CTBP1, JUND, IL18, PCBP2, ABCC2, MAP3K8, DNMT1, CCN2, IRS1, AR, RNF2, ABCB11, IFNG, ARNT, DTL, LAMC1, PHLPP1, DOCK3, BTG2, PRKACB, DKK3, CCND2, CBLB, CDC34, PTEN, FADD, RXRA, PDGFA, CDC42, RRAS, RET, TNS1, CD44, STAT3, MYLIP, WNT10A, CDH5, CXCR2, LTF, S1PR1, HOXB8, CLOCK, IGFBP5, TRAK1, SEMA4D, BNIP3, EZH2, TP63, TGFBR1, HNRNPA3, DAPK2, SH3PXD2A, ALOX5, VPS4B, CORO1A, PRKCE, EGR2, KIF1B, LDLR, TGFBR2, GJA1, EHD2, HLA-G, AMOT, HBP1, ABL1, RHOC, USP14, NOS3, LAMTOR5, ATP5F1B, S100B, PAX6, COL1A1, RHOB, SMURF1, JARID2, MAGI2, TLR4, DLL4, GLI3, GRN, UBE2I, LPL, EEF1A2, PLS1, INPP5A, RORC, PDE4B, FGFR1, TSHZ3, HDAC8, GPM6B, ROCK1, PLAUR, RPS6KB1, BMP6, SOX9, SPRED1, DUSP1, MBD2, TAF5L, EED, ACLY, HOXA10, KIT, CLDN18, COL1A2, TNFAIP3, MAPK9, SUZ12, GLI1, CCNT1, KEAP1, FZD7, KDM4B, TLR2, MYL9, PIK3R2, FOXQ1, SHC1, SOCS4, MSH2, TNFSF13, GABARAPL1, LHCGR, DOCK1, SPI1, SDC1, RAD23B, CDK2, FMR1, MYB, SFRP1, NOD2, CDKN2A, MSH3, ARIH2, MCAM, APP, IL1B, CCL20, HOXA5, BMF, REST, DYRK2, BMPR1A, MFN2, TREM2, FOXO3, TGFBR3, FBXW7, STK4, PTGS2, DAXX, CCND1, SLC2A3, RASGRP1, SERPINB9, HMGA2, PTGER4, TGFB2, ERBB2, FASLG, CD40, RIN2, ARHGAP12, BCL2, MAP3K5, MTHFR, WNT7A, POR, FZD5, CADM1, SMARCC1, CASP8, TIMP1, PICALM, SOCS1, MAP4K4, CPT1A, LIN28A, STAT6, VCL, MTA2, JAK3, MMP2, G3BP2, BCL2L2, SFPQ, MLH1, CXCL5, RAB27A, KRAS, MMP7, RAB10, GPD1, FOS, HMGA1, MAP2K1, TCF21, SFRP2, PITX1, ATG4A, CYP11B2, STOML2, ERBB3, PGR, PRDM1, LEFTY1, DLL1, TRADD, NPNT, DNMT3B, CA2, TWIST1, TBPL1, MAPK3, NPC1, NFKBIA, ARL6IP5, SMAD5, BAX, PURA, RECK, TOB2, HDAC2, ULK1, CNR1, PPP2R5E, TRAF4, CYP7A1, SNAP25, ACVR1, FOSL1, ITPR1, HMOX1, ADAMTS9, ATF4, CCL5, EYA1, XBP1, NR5A2, PEA15, DOCK7, RASA1, FGF7, SMAD3, PTPRF, LOX, NOX4, CTHRC1, NTRK3, CD274, HMGB1, ATR, TNFRSF12A, EGFR, FGFR2, ADAR, ITGA3, CCR6, P2RX5, NCAPG, ERBIN, RPTOR, LIMK1, ATXN1, PRKAA1, SOX2, RELA, ITGB8, HNF4A, NRAS, ACVR1C, PIK3CB, ROBO1, HDAC6, MEN1, SRC, UBQLN1, MCM2, ARHGEF2, FAS, SMAD2, MMP3, SYT1, RUNX1, CD226, ESR1, STK11, MNT, TSG101, IL17A, KCNH2, CEP41, CDKN1B, MEIS1, DVL2, JCHAIN, SLC6A4, TRIP13, IGF2BP3, TCF7, HMGB2, HES1, TBX21, NODAL, HOXA7, CD22, PIAS1, AXL, PCBP1, BCL6, RAD50, HTR2C, CYP7B1, IGF2BP2, TRIB2, HNRNPD, SELE, SUFU, DNAJC27, PON1, RAC1, RB1CC1, TCF7L1, MZF1, DERL1, GNG13, PAX8, TRIM24, RHOA, SALL4, COMMD1, RBP2, CEBPB, NMI, KCNN4, FCGR2B, EGLN3, MCL1, BCL10, RUNX3, CCNA2, TAF9B, KLF2, E2F3, TGM2, E2F1, AGO2, INPP5F, SOX5, LGALS1, PDGFC, BMPR2, MDM2, LRP6, ANK3, JUNB, PKD2, REL, DMTF1, SLC1A2, KRT5, PAK1, CDK6, IGFBP2, KIDINS220, IQGAP1, ALCAM, ATAD2, CCNT2, DLC1, NLRC5, IL6, TYMS, MEF2C, BID, CACNB3, PRDX3, FSCN1, TICAM1, CDK4, IRF1, TRIB3, APOC3, CBX7, SDC4, RAB1B, LEF1, AKT3, NTF3, CDH1, HIF1A, CASP3, MITF, FGB, PDGFRA, KPNA4, MMP14, SLC5A5, ARPC3, HOXC8, WNT3A, PIK3CA, TAB2, KLHL20, XIAP, SCARB1, AGO1, VMP1, ACVR1B, RAB5A, WT1, FOXM1, TTK, SPDEF, CYP8B1, PRKCD, DAB2, NBN, ACKR3, EP300, MALT1, METTL3, JAG1, NFIB, TNFSF10, CHGA, GNAI2, CXCL10, KLF4, EIF4A1, IL33R, ANGPTL4, ANAPC1, MYH9, CCL2, MAPK14, LGR4, COL5A1, TERT, LRRC59, HMGXB4, FLOT2, TIAM1, NR2E1, ICAM1, FZD6, VHL, ITGA9, IL11, SMO, SERPINE1, CRTC1, MTA1, VEGFA, IGF1R, CDK1, PDCD4, DDAH1, VPS18, LOXL2, RPS6KA4, TNF, RCOR1, RPS7, MAF, PLAT, JAK1, KAT2B, LLGL1, LIF, TIMP2, ARHGEF19, TNFRSF10B, PTPN1, CPEB2, GRIA2, G6PC1, PIK3CG, CAB39, PTK2, MAPK7, RAD21, AHR, APOB, PRKCB, TERF1, LGALS9, SPRY4, SGPL1, MYCN, HPGD, YWHAG, SNAI1, KDM2B, WNT1, HDAC1, ANG, MASTL, PROP1, PADI2, XRCC5, DOCK5, PIK3C2A, GCM1, BIK, RB1, TCF3, CCNB1, NCAN, FGF8, RORA, ATG7, IL17RB, CAMK2D, SIRT1, ASZ1, ROS1, IL10RA, OXTR, N4BP1, FGF2, GATA3, PRKDC, PTPRO, MAP3K10, ERCC2, PPP1R13B, PPARGC1A, KDR, CCNA1, SNCA, BMP1, PPIF, MAPK13, CDKN1A, FGFR3, FURIN, PKD1, SOX4, GATA6, MMP11, NDST1, SETDB1, NTRK2, HECW2, IKBKE, CDH2, PDCD10, PGRMC1, ABCA1, MSMO1, UBE2N, BDNF, BCL3, SIRT2, CYP19A1, SLC6A3, HSPA8, BIRC5, NNAT, CARD11, NCSTN, FLOT1, TGFB1, CCNE1, ABCC1, VCAN, TFPI2, RTN4, GPC5, ETS1, TLR3, PROX1, MYADM, SLC1A1, SLC22A3, NEO1, PAK2, LOXL4, SOD1, ADAM9, MSH6, RGS2, GMNN, NCOR1, ANXA1, CBL, HOXB7, EGF, STX1A, SYNCRIP, EEF2K, PLK1, SRF, IKBKB, SDCBP, PLXNC1, MRE11, RAP1B, CCL1, IFNAR1, TUSC2, CEMIP, NANOG, MTOR, APOE, HIF1AN, VAC14, ADCY6, GSR, ERCC8, TRIM71, AKT2, PPARA, JUN, NAMPT, PRKCH, KDM5B, ANXA2, GPRC5A, NSD3, TRAF2, ID2, ADAM10, POU5F1, LDOC1, BMP2, NOTCH1, NOTCH3, PDGFRB, ECM1, VDAC1, IFNB1, PSMD10, ANLN, SIRT6, TJP1, ARID1A, RHOBTB1, WNT4, STC2, EPHA2, ERCC1, TXN2, STMN1, PDGFB, CARM1, STAT5A, TP73, RAP2A, NKX3-1, PPARG, EIF2S3, ZAP70, CCL22, PTX3, RERE, CTNNB1, TBK1, KLB, USP13, IL13, ZEB2, CSF1R, TBXT, SH2B1, LRP1, RAD51, RAF1, CREB1, NR3C1, NR1H4, GLUL, IGF2BP1, TIA1, EIF2S1, DNMT3A, GDF5, HAS2, FOXP3, CEACAM6, ARL2, USP18, PIEZO1, PSMA3, COL5A3, SEC24D, GNA13, PIKFYVE, PRKCZ, MECOM, ATP4A, SNAI2, MMP1, GREM1

Column: mmc5.xlsx-TotalGO-Unnamed_9
Caption: Multimedia component 5
Genes (966): TGFB1, TIAM1, KEAP1, NEFL, LEF1, SAP30L, ITGB1, CCR6, MMP15, FCGR2B, FZD5, BMPR2, ERCC2, ADAR, VLDLR, TXN2, DDIT4, MAP3K5, TYMS, NAIP, STAT6, FGF2, APOE, UBE2I, NR4A3, IMPA1, NAV3, TP53INP1, TLR2, WNT7A, SMAD2, ROBO1, RUNX1, CRTC1, HSPG2, CHUK, PSMD10, PALS1, ATF6, TP63, PTPRO, CARM1, IL6, SLC2A3, CASP3, NR3C1, JAG1, SIRT1, YWHAZ, PTPN1, MFN2, IKBKB, PRKCH, BUB1, RHEB, PDGFRA, SPAG9, MSH3, MBD2, CDK2, TRAF7, GSK3B, MMP16, IRF5, ITGA5, PAX8, TIMP1, JUND, ICAM1, JUNB, CDC42, PURA, APAF1, SNCA, ATG5, ARID4B, MAPK9, FBN1, SPRED2, AGO1, DNMT3A, SEC24D, TLR4, HRAS, ATG2B, BID, PTPN2, CREB1, SPRY2, HDAC8, TGFBR3, TUSC2, DMTF1, MAP3K10, PIK3R2, ERBB3, BCL2L1, SLC6A4, IGFBP5, KCNH1, CDKN1B, MSH2, CD44, NCSTN, GPM6B, CCL5, PRKAA1, POU2F1, OXTR, ANXA2, CBX4, DNAJC27, GPD1, MITF, RASGRP1, HOXC13, MFAP4, MMP24, TP53BP2, GREM1, PDLIM7, SOCS3, HDAC4, PDGFB, BTG1, MAP3K8, EEF2K, MAPK7, TBXT, IGF1, RPS6KB1, VAMP2, CYP8B1, TRIB3, RAB11FIP1, METTL3, LASP1, STC2, TGFBR2, PKD2, TNFSF13, ANG, JAK1, PPIF, PER1, VPS4B, MMP3, HMGCR, VCL, HBP1, CYP2C8, DKK1, ROS1, IRS2, PPP2R5E, HOXA9, CDK1, TNFSF11, COL3A1, UBE2C, SETDB1, DLL1, HELLS, SYT1, CYP7A1, RUNX2, TGFA, PTGS2, FBXW7, DAB2, PROX1, BTRC, TBX21, ELF4, GPD1L, LEFTY1, APP, PRKDC, AGO2, EZH2, ELN, ANK2, MN1, TCF3, SLCO1B1, PRKCD, LTF, MMP9, SH3GL2, MCL1, HLA-G, BMF, MTOR, PRKCB, BIRC7, WT1, PLK1, FZD3, MAP4K4, TCF7L1, THBS1, DKK3, BAX, SMC1A, TNFSF12, RHOB, BMP2, RASA1, KLF15, PLXNB1, TERF1, ESR2, TACSTD2, FOXO3, DLL4, CD24, KIF26B, KDM6B, ASF1B, CEBPB, AKT3, NANOG, PPARG, MRE11, FZD6, RBL2, PPP2R2A, MSMO1, SERPINB9, RECK, RUNX3, NR1H3, FAF1, TRAF2, MYH2, WNT4, PGR, ADAM9, BCL2L10, RAB10, PIK3CD, FOS, TCF12, KDM4B, RAD50, CCR1, CORO1A, CCNE2, ATG4B, OLFM4, TIMP2, PDCD4, IL10, TBPL1, PRKAR1A, DOCK4, NF1, PTK2B, CALCR, WNK1, HIF1AN, NCKAP1, USP18, TFPI2, INPP5D, GLI1, DYRK2, DUSP2, TSG101, PHLPP1, PIK3C2A, HNRNPA1, STK4, CCNA1, TLR7, BBC3, FOXA1, HDAC2, CHRM1, LRP1, MYH9, CLDN18, NCAPG, EED, MDM2, NPNT, PTPN11, CPEB1, KAT2B, TAB1, CXCL8, MAFB, FZD7, POU4F2, IL1B, AHR, PPP1R10, DICER1, STUB1, TNFRSF10B, ENG, HPSE, SYK, PPARA, CARD10, ARF4, CEP41, SPRED1, BCL3, MEF2A, HOXB5, HIPK3, KIDINS220, TRIM8, TCF21, BNIP3, COL1A1, STAT5A, CD22, HMGB2, FGF8, P2RX5, SOX2, HDAC6, HMGA2, ARNT, DOCK1, BMPR1A, GDNF, FGG, NOTCH2, LDLR, BTG3, BMP1, TNFSF10, HTR2C, TCL1A, E2F3, IL4, ARL6IP5, CAPRIN1, DOCK5, SOX9, CDK4, SMURF1, SDCBP, PRKAB1, AMOT, LPL, MYL9, IRS1, SGPL1, CXCR4, COL5A1, TWIST1, PDGFRB, TLR3, TP53, PAK2, PIAS3, SLC2A1, CCN5, CCL22, FGFR2, HOXA5, KIF23, CPD, RB1CC1, SPARC, RAPGEF2, KLF4, TP73, ACLY, IL33R, ARHGDIB, SMO, HNRNPU, LRP6, HIF3A, WNT3A, NPAS3, CCNA2, CYP7B1, APC, YWHAG, PALD1, CPEB4, BDNF, SDC4, COL4A1, ETS1, ACVR1, TET1, TBK1, NTRK3, HNRNPK, KRAS, MEOX2, CXCL12, MECP2, NOX4, TICAM2, TNFRSF11A, TRAF6, UBE2N, PTK2, NCOR1, BASP1, EGF, AR, TLE4, TNFRSF12A, LHCGR, MYB, FOXO1, RBBP4, SOCS6, ROCK1, ABCG2, EPAS1, MTA1, ATG7, SFRP1, ITGA3, RARB, RDH10, JARID2, PPP2R1B, RELA, ACTR2, TCF7, HNF4A, LGALS9, USF2, SMAD7, PRKCE, SOD2, SOCS1, RAP2A, CAV1, CPEB2, MNT, DNMT3B, ABL1, IQGAP1, MEF2C, PPARGC1A, ARID2, GSR, JUN, FGB, NOTCH3, YAP1, XRCC5, ATR, VEGFA, FRZB, SNAP25, MLEC, CBX7, PLS1, EP300, TTK, MGMT, CCND2, STAT1, MEF2D, ITPR1, MEIS1, KLHL20, ELAVL1, ATF3, ATP5F1B, IRF7, IL6R, PIK3CA, INPP4A, FLOT2, GRB2, MAPK3, PRKACB, ELMO2, LOX, MYADM, RRAS2, TAB3, FKBP1B, SLC1A2, DNM1L, ANXA1, FGF7, STAT3, PCBP2, AXL, CD93, NODAL, PTEN, PIK3CB, IGF2BP1, NOTCH1, NBN, RET, CERS2, MMP7, XPA, LAMC2, FAS, DIRAS3, SOX5, LRIG1, MTA2, CBL, TRIP13, PRKCZ, PDGFA, CBLB, POU5F1, NMI, FOSL1, BRCA2, NR2E1, GPRC5A, BNIP2, CSF1R, CRIM1, E2F6, TFAP2A, ITGB8, CKB, EGLN1, TNF, PCNA, FGFR3, DOCK7, VHL, PTPRF, CCNB1, BCL2L11, NTRK2, SERPINE1, KDM3A, RORA, INPP5A, ANGPTL4, RAB13, TNS1, BCL10, MAD2L1, PADI2, TET2, ZFPM2, CENPF, ATG4D, DAPK2, SELE, LDOC1, CEACAM6, TRAF4, IGFBP2, RAC1, PPP1R13B, SIRT6, EGFR, PSME3, MTDH, TRADD, TICAM1, FGA, GRN, FOXN3, MYBL1, GRB10, HOXB8, RPS7, PAX6, COL1A2, GDF5, DVL1, HMGB1, FMR1, SLC2A4, ABCA1, MYC, SPP1, ARHGEF19, PHC2, PITX1, NCAN, CLDN1, FBXO31, KDR, KIT, FADD, EGLN3, PDCD10, YY1, DHFR, NPC1, XRCC2, IL18, ERCC1, REST, PTCH1, SULT2A1, MYLIP, PPIB, SOD3, GPC3, ADAM10, JADE1, SRF, PLXNC1, FLOT1, PKD1, NASP, BMP7, ETV1, ZEB2, WNT10A, AXIN2, ITGA11, DNMT1, UCP2, MAOA, MTSS1, ARL2, CTBP1, TGFBR1, TRIM68, JAK3, ZFP36, IRF2, NOS3, G6PC1, NFKB1, E2F1, NFKBIA, CXCL5, IGFBP3, ASZ1, FOXG1, PTP4A3, ARID1A, PICALM, CLU, IL13, RBP2, PON1, EPHA2, CTHRC1, TNFAIP3, SNX19, MAZ, MCM2, IGF2BP3, ATM, CCL20, DEFB4B, CXCR2, KDM4A, MAP3K7, ERCC8, IL12RB2, RORC, NKD1, NLRC5, HIPK1, BCL2L2, PLAT, CCNT2, TAF5L, MYD88, APOA5, ARHGEF2, RAF1, YBX1, HES1, MMP2, ZEB1, LIF, VAC14, PPP1CC, HMOX1, GRIA2, ULK1, RGS2, PXDN, PRKG1, DLC1, BECN1, SIRT2, HIF1A, HAL, SMAD3, ITCH, EFEMP2, VMP1, TRIB2, CPT1A, IRF1, REV1, BCAR1, TIMP3, KDM5B, HMGA1, CAMK2G, XIAP, ATF4, ZNRF3, NNAT, TRIM11, CD226, HDAC1, PRKD1, GAPDH, PIAS1, IFNG, PROP1, BMAL1, RHOA, ADCY6, CD274, AGO4, LGALS1, GATA3, PIK3CG, HAS2, SRSF1, PRMT5, AKT2, GATA6, FASN, SP1, FEN1, ACTG1, CCL1, TGFB2, INHBB, BCL2, ACTB, HK2, CLOCK, CCND1, SDC1, RAB1B, CXCR6, PTGER4, PIK3R1, VCAN, CHGA, NAMPT, DOCK3, MPL, NAA10, PIM3, CRKL, FURIN, KLF2, SLC1A1, SRC, LEFTY2, AURKB, ARPC5, DERL1, SMAD4, HOXC8, CCDC88A, CDH1, ACSL4, SPI1, SCARB1, ACKR3, NTF3, EDN1, PIK3R3, SFRP2, EYA1, IFNB1, SMARCC1, BIRC5, PARD6A, TNFAIP1, SAMHD1, ADRB1, COPS6, DUSP10, MYCN, ID2, BSG, RAX, RRAS, STAT5B, RICTOR, BCL6, COPS5, BIK, ANAPC1, MSH6, FOXP1, ACVR1B, GFRA3, TAB2, RHOC, WASF3, MAGI2, CAMK2D, CDKN2B, CAB39, NRAS, HERC4, FGFR1, IRF4, SIRT7, TAP1, CACNA1C, CYP11B2, CD40, CXCL10, CCL2, CDC14A, CDC34, N4BP1, EIF2S1, PSMA3, EGR2, TGFB3, SET, RB1, TGIF1, ATAD2, PRDX1, PLOD3, ALOX5, AKT1, ABCB11, ANLN, CSF1, RAD21, RIN2, CDH2, EEF1A2, CACNB3, S100B, MAPK14, DAPK1, ESR1, BMP6, TNKS2, CTNNB1, SPDEF, RAP1B, CDKN2C, FBN2, GNAI1, ACVR1C, TREM2, SOX4, SNAI1, SMAD1, TNFSF13B, SLC6A3, PAK1, DKK2, MZF1, RTN4, RNF2, IGF1R, CDC25A, IL12A, STX1A, GLUL, ZAP70, CD151, GNAI2, PLAU, BCL9, KRT5, CHEK1, EFNA3, PCGF2, RAB24, TNIP2, MMP14, MMP11, MAP2K1, ATG4C, MAPK13, MIF, S1PR1, GNG13, MAP3K14, KLB, ERBB2, ARID3A, APOB, TFPI, SOX6, USP13, TRIM24, IFNAR1, SOD1, CTCF, PRDM1, SLC5A5, APOC3, CDK6, NFATC3, HTR1B, RAD52, REL, PGRMC1, BTG2, MALT1, JAK2, GJA1, MET, IL10RA, DUSP1, PRDX6, TERT, SALL4, CASP8, TJP1, MAPK1, RAB5A, SIX2, MECOM, SMARCD1, NOD2, CLCN3, ARPC3, LAMTOR5, XBP1, ANK3, LAMC1, INSIG1, CTNND1, S100A8, LOXL4, INPP5F, FOXC1, FASLG, ADCY9, SMARCA4, RCOR1, NID1, MEN1, MLH1, ARHGAP12, HNRNPD, HOXA7, FOXP3, GLI3, CDKN2A, NCOA1, NFIB, S100A9, P4HB, ERBB4, MASTL, VPS18, RERE, CCN2, CCNE1, WNT1, CNR1

Column: mmc5.xlsx-TotalGO-Unnamed_10
Caption: Multimedia component 5
Genes (1010): NTF3, CDK4, AGO2, NUMB, SPRED2, SNX6, XBP1, DNMT3B, CD40, DDIT4, CACNB3, COL5A2, NRAS, NOTCH3, MTOR, EIF2S1, MCM2, USF2, GJA1, NF1, PIKFYVE, MLH1, MSMO1, CDC34, AHR, SUZ12, SAMHD1, BMPR1A, ERCC1, RBBP8, HMGA1, HOXA1, RAB10, CDC25A, TNKS2, BMPR2, RAB5A, TGFBR2, REST, SUFU, ITGA9, KDM2B, NPAT, MYO1D, AURKB, RORC, ACVR1C, PRDX1, TBXT, CYP7A1, CDKN1B, ID1, STAT1, LIN28A, IRAK1, FOXO1, SMURF1, LIN28B, FGG, JARID2, ALK, EED, UBE2C, DOCK3, HNF4A, IGF1, BTG2, ADAM9, PDCD10, PTPN11, TPM1, MAPK1, IL33R, NID1, ZFP36, FMR1, BTG1, POU5F1, LIF, BCL2L10, ATG16L1, WNT3A, LDLR, TRIM24, CEBPB, MAOA, FOXC1, MMP2, PPP2R2A, RUNX1, IGF2BP1, ALCAM, TNFSF13, STAT6, DKK1, NPTX1, MAPK7, RAB11FIP2, FASN, HNRNPD, IRF1, TRAF6, INPP4A, PCNA, PER1, ACVR1B, ERBB2, CLDN1, NR4A3, PTGER4, KLHL20, TRIB2, ANK3, TIMP1, BMAL1, ERCC8, KLF2, BDNF, BMPR1B, ARNT, DLC1, APP, HECW2, DRD1, GDF5, KDR, L1CAM, KPNA4, TXN2, CORO1A, RB1, RRAS2, MMP24, FUT8, EYA1, IKBKB, RRAS, FLOT2, TRAF4, PAK2, HMGCR, ACTB, MYB, CNR1, PIK3CA, WNT4, CLU, SRR, SOD2, RAPGEF2, AIP, VCL, HNF4G, MCM8, NOTCH1, PARD6A, SLC22A3, ITCH, ARHGEF2, TCF21, IRF4, COL4A2, UBE2A, PIK3CB, SPI1, S100A9, TNFRSF10B, PDLIM7, PXDN, ABCC2, UHRF1, EDN1, PRKG1, CASP8, CEACAM6, VAMP2, CARM1, GAS1, RUNX2, MYCN, PIK3CG, SLC5A5, MEOX2, FOXO4, YWHAZ, SLC2A4, LGALS9, TRAF3, KRT5, PIK3C2A, MAF, ITGB8, TNFSF13B, TLR4, PKD2, INSIG1, E2F1, RAP1B, HMOX1, SDCBP, BRCA2, SH3GL2, ZAP70, CASP3, NOX4, AGTR1, NEO1, EEF2K, FGFRL1, HNRNPK, CHGA, FGF7, JAG1, NR3C2, DUSP1, FGA, PPARG, PDGFRB, ROS1, TFPI2, GNAI2, NFATC3, ZEB1, SPARC, KIDINS220, CEP41, MAPK13, PIK3R1, RORA, VAC14, GADD45A, IRS2, CDK1, SNAI1, DLL1, MMP3, FKBP1B, TRADD, PGR, CD274, MAPK14, VEGFC, YWHAG, ATF4, WNT10A, DOCK7, VLDLR, PPARGC1A, FZD5, ARL6IP5, SYT1, BIK, PROX1, GPC5, ATG4A, RAD51, CCN2, KDM4B, NBN, RCAN1, CPEB1, TERT, PIK3CD, BNIP3, ANG, GPD1, RAD50, TGFB2, PPP2R5E, SMAD3, FOS, SIX2, EIF3J, APOC3, DKK3, TFAP2A, MAP2K3, EGR2, BGLAP, ENG, TP53BP2, CSNK1A1, SMAD2, SOCS3, PLXNB1, VPS4B, POLD1, IFNG, MAP2K1, ECM1, LGR4, BCL2L11, PLAG1, SDC1, TFF1, SEMA4D, DERL1, HELLS, INPP5D, MAP3K7, ARID4B, STX1A, DKK2, TCF3, COL4A1, PDGFRA, BIRC7, TP53INP1, NCOA1, JCHAIN, FAS, TP73, OSBPL6, IL6, MECP2, CYP11B2, NCKAP1, BRCA1, MAPK3, KLF15, GSR, APC, CCN1, CXCL12, GABARAPL1, PRKCZ, RHOC, RHOA, AXL, CCL22, SYK, MEIS1, LOXL4, UBR5, SMARCC1, CXCL2, HIPK3, INPP4B, CREB1, TGFB1, TNK2, GLI1, CD226, EGLN3, SP7, FBXW7, MET, ITPR1, JUNB, MDM2, ARL2, AKT3, SNCA, KDM5B, TNFAIP1, PSAP, LRP1, REV1, PGRMC1, NEDD4L, BAX, MAP3K8, NODAL, NCSTN, NR2E1, HOXC13, MTA2, LRRC59, TNFSF12, CDH5, ABCB1, FGB, SCAI, POU4F2, YY1, LATS2, ADCY9, KDM4A, ING5, P4HB, NCOR1, HOXA5, CTNNBIP1, RASA1, PLAT, PRKAB1, ITGA5, MFAP4, CCND1, HES1, NKD1, RAD21, CDKN2B, RND3, NSD3, METTL3, PRKACB, USP14, PKD1, IGFBP2, AMOT, TNIP2, RBBP4, TJP1, CCRL2, SMAD7, CADM1, RARB, USP13, RB1CC1, BCL10, PPIF, HPSE, COMMD1, LPL, KIT, DEFB1, SOX6, CLDN18, EGFR, ADCY6, PTK2, FGF8, WASF3, NR1H4, IL10RA, OXTR, PRMT5, ARID2, ARHGEF19, SLIT3, CCR6, PLK1, PBRM1, SPRED1, COL5A1, SLC1A2, FBN1, CCL5, TET3, NTRK3, PRKD1, RUNX3, PPP1CC, TSG101, IL12A, CHUK, NR3C1, MYH9, SAPCD2, PRKDC, CCNT2, LEF1, CYP7B1, LDOC1, ESR1, RHOB, CA2, MBD2, ANP32A, CDH2, BID, GATA6, STUB1, STAT5B, BCL6, CLOCK, YAP1, SELE, LEFTY1, RPS6KA4, ADAM10, CTCF, EP300, PRKAA1, MAZ, ANGPTL4, DOCK1, MSH3, CDKN2A, GPM6B, SOD1, SMARCD1, CDKN1A, CD93, CCN5, LAMTOR5, KDM3A, HOXD8, MZF1, HOXB5, BSG, SPP1, CCL7, PKIA, CCL2, BMP6, BECN1, ARHGAP26, CACNA1C, EZH2, AMFR, SOD3, ONECUT2, HMGB2, SMAD5, SLC2A3, DVL1, BTRC, GNAI3, DNMT1, ATG7, NTRK2, NFIA, FOXG1, STAT5A, CPEB3, SOCS1, HIPK1, LGALS1, CAB39, RAB1B, TRIM71, ATR, ERBB3, KDM6B, CXCR2, BCAR1, VHL, GNG13, ADAMTS9, TAF5L, HOXB7, NKIRAS2, CSF1R, ANLN, TNFSF10, TCF4, CAV1, ATF6, APOE, FRZB, ABL1, MAPK8, PEBP1, CBX4, SPRY1, PTPRD, PKN2, RAD52, CRIM1, DUSP10, IGF1R, SFRP1, MAD2L1, CSF1, SULT2A1, PSMA3, RFX6, HDAC4, LAMC2, HNRNPA1, TNS1, MTTP, KIF1B, IL18, SCARB1, PCBP1, SMC1A, SFRP2, ROBO1, SIRT6, SOX4, GATA3, MTFP1, CBX7, MMP9, RELA, TRIP13, PSMD10, CLCN3, SMO, ARHGAP12, NTN4, PAX8, HDAC1, PTK2B, STC2, FGF2, RERE, DIMT1, PALS1, CISH, IFNB1, TTF1, HIF1A, CAMK2G, IL1B, PMEPA1, IGF2, DICER1, DLL4, FOXN3, ABCG2, BCL9, PHC2, MGMT, APOA5, TERF1, FMOD, ATG5, PRDX3, MUC1, PTPRF, NR0B1, SLC6A4, IRF5, FOXM1, ITGA6, SNAI2, CBR4, G6PC1, SERPINE1, GPC3, PLAUR, COL3A1, BMP7, DNMT3A, JUN, SOX5, UBE2I, FCGR2B, NRP2, BCL2, JAK1, EHD2, CARD11, E2F5, TLR7, APAF1, GCM1, ATG4C, MMP7, ROCK1, VEGFA, LHCGR, LIMK1, ARPC5, IL13, NOTCH2, PIK3R2, HRAS, LAMC1, KIF23, MMP16, EIF4E, RNF2, DGUOK, IGFBP3, PRKCE, RYR3, TWIST1, NFKBIA, SIRT1, XIAP, RDH10, TAB1, TRIM68, S100B, MEF2D, USP18, SRC, TACSTD2, PTEN, FOXO3, MAP4K3, TTK, TP63, GRB10, MSH6, SIAH1, PPIB, MRE11, SDC4, HMGXB4, BASP1, PPARA, HNRNPU, SOX9, TBK1, TNF, YES1, INPP5J, PSME3, CCNE1, TRIM11, MEN1, CBL, RTN4, PEA15, MAP4K4, PAM, TGFBR3, TNFRSF11A, PDCD4, IL11, AXIN2, CDH1, RPTOR, MCL1, HMGB1, XRCC2, GSK3B, TNFAIP3, TRIM32, GMNN, SPHK1, FOXP1, PROP1, VPS18, CDK6, BMI1, FOXP3, MFN2, ANXA1, IL6R, CCNT1, TICAM2, FOXA1, TUSC2, RXRA, SAP30L, FZD7, MYH2, HIF1AN, APOB, NNAT, NCOR2, CCL20, MYD88, CCR1, HDAC8, HOXC8, SMAD4, FADD, AR, TP53, LOX, LRP6, DDR1, BRPF3, HOXB8, KLB, RPS6KB1, RHEB, SKI, CDK2, GRIA2, PTGS2, DUSP2, EEF1A2, FSCN1, ID2, TGM2, IRS1, DAXX, NKX3-1, CCNB1, WNT1, NASP, NET1, FASLG, TF, CCNA1, HDAC6, ACVR1, PTPRO, RAP2A, ACLY, CYP8B1, PRKCB, NCAPG, CYC1, SP1, ACKR3, KAT2B, ATP5F1B, PRKCD, MATR3, BIRC5, MMP15, BMP2, PIM1, FLOT1, LTF, CTBP1, PLAU, CPD, PDGFA, HDAC9, SALL4, HOXA7, NR1H3, KCNH2, POU2F1, KRAS, PON1, GDNF, GFRA3, E2F3, TYMS, MITF, TLR2, IGFBP5, SIRT2, STAT3, CHEK1, PIAS1, ATXN1, DND1, TGFB3, MTDH, YOD1, AGO4, TGIF2, TAF10, COL1A1, TRIB3, ETS2, S1PR1, STK4, REL, CXCL5, SREBF1, ICAM1, RGS2, PPP1R13B, UBE2N, CYLD, ATF3, SNX19, BMP1, SLC6A3, ELF4, CXCL8, BBC3, SIRT7, EGF, BCL3, CXCL10, DYRK2, XPA, SRSF1, FGFR1, TIAM1, SRGAP2, DAPK2, SH2B1, IQGAP1, WT1, ALDH5A1, MYLK, SNCG, GRM7, NR4A2, PAK4, EPHA2, SKP2, HDGF, CLTC, NMI, AKT2, CTNNB1, ARIH2, SMAD1, ITGB3, PTPN2, SH3PXD2A, COL1A2, DAB2, VAV3, MMP11, WNT7A, TFRC, PIK3R3, RAF1, NDST1, RAB13, CPEB4, RNF43, PRKCH, ARID1A, TLR3, PITX1, INHBB, MECOM, PLOD3, RBL2, TIMP3, ERBB4, MALT1, GLI3, MYL9, SRF, IL10, TGFBR1, CDC42, LRIG1, NOS3, DAPK3, GAPDH, GRB2, JAK2, MTA1, NCOA3, PIAS3, AKT1, DOCK5, KEAP1, NFATC2IP, CRKL, ITGB1, SPRY2, ARF4, CBLB, IL4, TOPORS, RCOR1, EPAS1, XRCC5, IRF7, HK2, GRN, PAK1, BCL2L1, MAP3K5, TICAM1, SFRP4, MAGI2, TBX21, SNAP25, TAF9B, HMGA2, BNIP3L, CAMK2D, CDK16, CHD4, GREM1, MAP3K10, PDGFB, ABCA1, FOSL1, FOXF2, THBS1, ACSL4, MSH2, NOD2, ERCC2, SPAG9, TNFSF11, RAB1A, P2RX5, VDAC1, PPM1A, CD44, ARHGDIB, CCNA2, JADE1, PPP2R1B, BMF, MSI2, TCF7L1, MYBL1, STK11, GSTP1, IGF2BP3, SETDB1, MIF, FGFR2, PICALM, CCL1, SPDEF, KLF4, INPP5F, ARPC3, COL5A3, TRAF2, CDKN2C, PIK3C2B, MMP14, IRF9, COTL1, RAC1, MEF2C, EPHA5, POLR1H, NANOG, FURIN, CCND2, NFKB1, PTPN1, OLFM4, RASGRP1, CPEB2, ATM, TACC3, GPD1L, SHC1, ITGA11, GPRC5A
